Paper: PMC9910308
Source: Rummagene, which extracts columns of genes from supplementary tables. Genes are given as human symbols even where the study used another organism, and not in the table's order.

Column: DataSheet_1.doc-0-Gene_name
Caption: growth-inhibition syndrome. The affected chicks usually show growth stagnation and progressive weight loss (31). **Table S2**  Click here for additional data file
Genes (6): RSAD2 IL4 IRF7 TLR3 IFIH1 STAT1
